Paper: PMC11018924
Gene lists read by software from the paper's tables and supplementary files (Rummagene). Names were converted to human gene symbols, whatever the organism studied; row order is not kept.

Column: fcvm-11-1371168.nxml-Table_4-qPCR_validated_M_l_STB-EV_microRNA_s
Genes (7): JARID2 MAFB NFIB ENAH AK4 PLS3 PRKAA2
